Paper: PMC13669344 (part 7 of 11)
Gene lists read by software from the paper's tables and supplementary files (Rummagene). Names were converted to human gene symbols, whatever the organism studied; row order is not kept.

Column: 41467_2026_76814_MOESM3_ESM.xlsx-B-PTB_scRNA_myeloid_cells-Unnamed_3
Genes (2065): A4GALT, A4GNT, AAMDC, AAR2, AASDHPPT, ABAT, ABCB10, ABCC3, ABCG1, ABCG2, ABHD14A, ABHD2, ABHD4, ABHD5, ABR, ABRACL, ACAA2, ACACB, ACADM, ACADS, ACAT1, ACE, ACER3, ACKR3, ACO1, ACOT13, ACOT4, ACOT7, ACOT8, ACOX1, ACP1, ACP5, ACP6, ACSM3, ACSS2, ACTB, ACTG1, ACTN1, ACTN4, ACTR2, ACVR2B, ACVRL1, ACYP2, ADAM17, ADAMTS15, ADAMTSL4, ADCY9, ADGRD1, ADGRE1, ADGRE3, ADGRE5, ADH5, ADIPOR2, ADK, ADORA1, ADORA2B, ADPRH, ADRM1, ADTRP, AEN, AFAP1L1, AGBL5, AGL, AGPAT2, AGPAT4, AGPS, AGRP, AHCYL1, AHI1, AIMP2, AK1, AK6, AKAP5, AKIP1, AKR1B1, AKR1C2, AKR1C3, AKR1E2, ALAD, ALAS1, ALCAM, ALDH1A1, ALDH1A2, ALDH1B1, ALDH2, ALDH3A2, ALDH3B1, ALDH5A1, ALG14, ALG8, ALG9, ALKBH4, ALOX5, ALOX5AP, ALPK3, AMIGO2, AMOTL1, AMZ1, ANAPC15, ANGPT4, ANKRD28, ANKRD42, ANO5, ANOS1, ANP32B, ANPEP, ANXA1, ANXA11, ANXA2, ANXA4, ANXA5, AOC3, AP2M1, AP2S1, AP3M1, AP4S1, APEX1, APEX2, APIP, APLP2, APOBR, APOC1, APOC2, APOL4, APOOL, APTX, AQP3, AQP9, ARHGAP10, ARHGAP18, ARHGAP32, ARHGAP6, ARHGDIA, ARHGEF28, ARHGEF3, ARHGEF35, ARHGEF5, ARL1, ARL13B, ARL4A, ARL6IP1, ARL8A, ARMC8, ARPC2, ARPC3, ARRDC4, ASAH1, ASB13, ASF1A, ASRGL1, ATAD3A, ATG101, ATG4A, ATIC, ATL1, ATL3, ATP10A, ATP1B1, ATP1B3, ATP2C1, ATP5F1B, ATP5F1C, ATP5MC3, ATP5MG, ATP5PB, ATP5PD, ATP5PF, ATP6AP1, ATP6V0B, ATP6V0C, ATP6V0D1, ATP6V0D2, ATP6V0E1, ATP6V0E2, ATP6V1D, ATP6V1E1, ATP6V1F, ATP6V1G1, ATP7A, ATP8B1, ATP9A, ATPAF1, ATXN3, AVPI1, AWAT2, AXL, AZI2, AZU1, B2M, B3GALNT1, B3GALNT2, B3GLCT, B3GNT5, B3GNT7, B4GALT7, BACE1, BACE2, BAG2, BAG3, BAX, BBS4, BCAP29, BCAP31, BCAR1, BCAR3, BCAS2, BCCIP, BCL10, BCL2A1, BECN1, BEX4, BHLHE41, BKGD, BLOC1S2, BLVRA, BMI1, BMPR1A, BNIP2, BPHL, BPNT1, BRCC3, BRI3, BRIX1, BRK1, BSCL2, BSG, BST1, BTBD6, BTD, BTF3, BTK, BUD31, BYSL, C10orf88, C12orf43, C14orf119, C16orf95, C18orf32, C19orf53, C1QB, C1orf162, C1orf174, C1orf216, C2orf69, C5orf22, C7orf25, C8B, C8orf33, C9orf78, CA2, CAAP1, CAB39, CABLES1, CACNB3, CADPS2, CALM1, CALM2, CAMKK1, CAMP, CAMSAP1, CAMSAP2, CAMSAP3, CANX, CAPG, CAPN1, CAPN11, CAPNS1, CAPRIN1, CAPZA1, CARD16, CARMIL1, CARS2, CASD1, CASP6, CASP7, CASP8, CAST, CASZ1, CAT, CAVIN4, CBL, CBX8, CC2D2A, CCDC122, CCDC125, CCDC22, CCDC51, CCDC85C, CCDC86, CCDC88A, CCDC90B, CCDC92, CCDC9B, CCIN, CCL15, CCL20, CCL23, CCL24, CCND3, CCNI, CCPG1, CCRL2, CCSAP, CCT4, CCT8, CD101, CD109, CD151, CD164, CD22, CD276, CD300LF, CD302, CD37, CD44, CD46, CD52, CD55, CD5L, CD6, CD68, CD81, CD82, CD9, CDC14B, CDC37, CDC37L1, CDC42BPB, CDC42EP3, CDC50A, CDCA7L, CDCP1, CDIP1, CDK14, CDK18, CDK20, CDK5, CDKL1, CDKL5, CDR2, CEACAM21, CEBPB, CEBPG, CEBPZ, CEBPZOS, CENPH, CENPN, CENPS, CENPV, CENPW, CEP15, CEP170, CEP170B, CEP70, CES1, CETN2, CFAP20, CFAP36, CFAP44, CFDP1, CFL1, CHCHD2, CHCHD3, CHCHD6, CHD7, CHDH, CHLSN, CHMP2B, CHMP3, CHMP4C, CHP1, CHRM3, CHST12, CHST14, CHUK, CIB1, CINP, CISD3, CISH, CITED2, CKS1B, CLCF1, CLCN4, CLDN12, CLDN18, CLDN7, CLIC4, CLIP4, CLN3, CLN5, CLN6, CLUH, CLYBL, CMAS, CMBL, CMC2, CMPK1, CMPK2, CMTM2, CNIH4, COA3, COA6, COA7, COL8A2, COLEC12, COMMD2, COMMD4, COMMD6, COMMD8, COMMD9, COMT, COPRS, COPS4, COPS7A, COQ2, COQ5, COQ7, CORO1C, CORO2A, COX14, COX15, COX6A1, COX6C, COX8A, COXFA4, CPE, CPEB2, CPEB4, CPED1, CPNE3, CPNE9, CPSF2, CPT2, CRACR2B, CRIM1, CRIP1, CRNKL1, CRPPA, CRTAM, CRYGS, CSF1, CSNK2A2, CSRP1, CSTA, CSTB, CTBS, CTDSPL, CTNNA1, CTNNB1, CTNNBL1, CTR9, CTSA, CTSC, CTSD, CTSW, CUL2, CXCL16, CXCL3, CXCL5, CXCR2, CYB5A, CYB5B, CYB5D2, CYB5R1, CYB5R2, CYB5R3, CYBB, CYCS, CYFIP2, CYGB, CYP27A1, CYP4V2, CYP51A1, CYSLTR1, CZIB, DAGLA, DARS2, DBI, DBNDD2, DBR1, DBT, DCAF7, DCPH1, DCSTAMP, DCTD, DCTN6, DCTPP1, DCUN1D1, DCUN1D4, DDA1, DDB2, DDHD1, DDIAS, DDIT3, DDO, DDOST, DDX1, DDX19B, DDX20, DDX24, DDX28, DDX60L, DECR1, DEFB1, DEMA1, DENND2D, DENND4C, DERA, DERL1, DFFA, DGKH, DGUOK, DHCR24, DHDH, DHFR2, DHRS3, DHRS7B, DHX29, DHX32, DIAPH1, DIXDC1, DLC1, DMAC1, DMAC2L, DNAAF4, DNAH14, DNAJA1, DNAJA2, DNAJA3, DNAJB12, DNAJC18, DNAJC5B, DNAJC6, DNAL4, DNASE2B, DNMT3A, DNTTIP2, DOCK11, DOCK3, DOCK8, DOK2, DPEP2, DPH3, DPH5, DPY30, DSC2, DST, DSTN, DTD1, DTX4, DUS2, DYNC2LI1, DYNLRB1, DYNLT3, DZIP1L, EBNA1BP2, EBP, ECH1, ECHDC1, ECHDC2, ECI1, ECSCR, EDEM2, EEA1, EEF1AKMT4, EFCAB14, EFNB1, EGR2, EHD4, EIF1, EIF1B, EIF2A, EIF2AK2, EIF2S2, EIF2S3, EIF3E, EIF3H, EIF3I, EIF3M, EIF4B, EIF4EBP1, EIF4EBP2, EIF4G1, EIF4G2, EIF5, ELF5, ELOC, ELOF1, EMC3, EMC4, EMC7, EMG1, EML4, EMP3, ENG, ENOPH1, ENOSF1, ENPP4, ENY2, EOGT, EPAS1, EPB41L1, EPB41L4A, EPB41L5, EPM2A, EPN2, ERAL1, ERCC8, ERG28, ERGIC1, ERH, ERLEC1, ERLIN1, ERLIN2, ERP44, ESD, ESYT1, ETFDH, ETHE1, EVI2B, EVL, EXD2, EXOC5, EXTL2, EZR, F11R, F8, FAABTP, FABP3, FABP4, FABP5, FAIM, FAM107B, FAM110B, FAM114A2, FAM151B, FAM222B, FAM228B, FAM3B, FAM50A, FAM89A, FAN1, FANCE, FAR2, FARP1, FARSB, FAT3, FBP1, FBXL17, FBXO10, FBXO25, FBXO28, FBXO8, FCER1G, FCRL1, FCRLB, FDFT1, FDX1, FDX2, FDXR, FEZ2, FFAR4, FGD5, FGFRL1, FH, FHL1, FIBP, FIG4, FIS1, FLNA, FLOT2, FLVCR2, FMO5, FNDC3A, FNDC5, FOLR1, FOLR3, FOXJ3, FOXP4, FPGT, FRG1, FRMD4A, FRRS1, FRY, FTH1, FTL, FUCA2, FUNDC1, FUOM, FXN, FXYD5, FYCO1, G6PC3, G6PD, GAA, GABPA, GALE, GALNT1, GALNT12, GALNT6, GANAB, GAR1, GAS2L3, GBP3, GCA, GCDH, GCHFR, GDE1, GDF15, GDPGP1, GEN1, GET3, GGA2, GGPS1, GIN1, GLB1, GLDN, GLIPR2, GLO1, GLRX, GLRX2, GLTP, GLUL, GLYR1, GMNN, GMPR, GNB2, GNG12, GNG5, GNGT2, GOLGA8B, GOLIM4, GOLPH3L, GON7, GORASP2, GOT2, GPA33, GPAT2, GPATCH11, GPATCH4, GPCPD1, GPD1, GPD2, GPI, GPKOW, GPR153, GPR85, GPRIN3, GPS2, GPX3, GPX4, GPX7, GRB2, GRHL1, GRINA, GRN, GRPEL1, GRPEL2, GRWD1, GSK3A, GSKIP, GSPT1, GSR, GSS, GSTO1, GTF2A1, GTF2A2, GTF2E2, GTF2H5, GTF2IRD1, GTF3C6, GTPBP2, GUSB, GYG1, GYPC, HABP4, HACD3, HACD4, HADH, HADHA, HADHB, HAGH, HARBI1, HAT1, HAUS2, HBEGF, HCAR3, HCK, HDAC2, HDDC2, HDHD3, HEATR5B, HECTD3, HEMK2, HERC5, HERC6, HES2, HEXB, HHIP, HIBADH, HIC2, HIGD1A, HIKESHI, HINT2, HINT3, HIPK2, HK1, HMCES, HMGN1, HMOX2, HNMT, HOMER1, HOMER2, HOMEZ, HOXB6, HOXB7, HP, HPCAL1, HPF1, HPGD, HPGDS, HPR, HS1BP3, HSD17B10, HSD17B11, HSD17B12, HSD17B14, HSD17B8, HSD3B7, HSDL2, HSP90AA1, HSP90AB1, HSPA14, HSPA4, HSPA8, HSPA9, HSPB1, HSPH1, HTATIP2, HTATSF1, HTRA2, HVCN1, IARS2, ICAM2, ICMT, ICOS, ID2, IDH1, IDNK, IER3IP1, IER5, IFI27, IFI27L2, IFI30, IFI6, IFIT1, IFIT2, IFIT3, IFITM10, IFNLR1, IFT22, IFT27, IFT38, IFT43, IFT46, IFT57, IGBP1, IKZF2, IL17RB, IL1A, IL1RAP, IL1RN, IL2RG, IL3RA, ILF2, IMP4, IMPACT, ING2, INHBA, INIP, INKA2, INO80C, INPP5K, INTU, IPO8, IQCE, IQSEC1, IQSEC3, IRS2, ISCA1, ISCU, ISG15, ISOC2, ITGAL, ITGB5, ITGB8, ITIH5, ITPK1, IVD, JAKMIP2, JHY, JPH4, JPT1, JUN, KAT14, KAT5, KAT8, KAZN, KCNA3, KCNAB1, KCNC4, KCNE3, KCNIP2, KCTD10, KIAA0586, KIF16B, KIF9, KLF11, KLF4, KLF5, KLF8, KLHL18, KLHL2, KLHL29, KNSTRN, KRR1, KRT79, KSR1, L1TD1, LACTB2, LAMP1, LAMP2, LAMTOR1, LAMTOR2, LAMTOR3, LAMTOR5, LAPTM5, LARP7, LAT, LCP1, LDHB, LDHD, LDLRAD3, LDLRAP1, LENG1, LEPROT, LEPROTL1, LGALS1, LGALS3, LGALS3BP, LGALS9, LGALSL, LIAT1, LIMA1, LIMS2, LIN54, LIN7A, LIN7B, LIN7C, LIPA, LLPH, LMBRD1, LMNA, LNPK, LONRF3, LPAR3, LPL, LPXN, LRFN4, LRP1, LRP2, LRPAP1, LRRC57, LRRC59, LRRC8D, LRRFIP1, LSAMP, LSM12, LSM3, LSM4, LSM6, LTA4H, LTAP1, LY6E, LY86, LYAR, LYPD5, LZTFL1, M1AP, MACC1, MACROD1, MAK16, MALL, MALSU1, MAML2, MAN1A1, MAN2B2, MAP1LC3B, MAP1S, MAP3K5, MAP4K2, MAP4K4, MAP4K5, MAPK1, MAPK9, MAPRE1, MAPRE3, MARCO, MAST3, MBIP, MBNL3, MBP, MCCC2, MCEMP1, MCFD2, MCOLN1, MCTS1, MCU, MDFIC, MDH1, MDK, MDM2, MDP1, ME3, MECR, MED18, MED30, MED7, MED8, MEGF9, METAP2, METTL5, METTL8, MFAP5, MFSD6, MGAT3, MGMT, MGST1, MGST3, MICOS10, MICOS13, MICU1, MID1IP1, MIF4GD, MINDY3, MINK1, MIS18BP1, MITF, MKRN2, MLF1, MLF2, MLPH, MLST8, MLX, MMAB, MMACHC, MMD, MME, MMGT1, MMP19, MMP24OS, MNAT1, MNDA, MOB3B, MOCS2, MOGAT1, MON1B, MORF4L2, MORN2, MOSPD1, MOSPD2, MOSPD3, MPC1, MPC2, MPHOSPH10, MPHOSPH6, MPI, MPZL2, MRAS, MRC1, MROH6, MRTFB, MS4A14, MS4A7, MSH3, MSMO1, MSN, MSR1, MSRA, MT-ATP6, MT-CO2, MT-CO3, MT-ND3, MTCH2, MTFR2, MTHFD1, MTHFD1L, MTHFS, MTIF3, MTLN, MTMR12, MTPN, MTRF1, MTRF1L, MTUS1, MTX1, MUC20, MX1, MYADM, MYB, MYCBP, MYD88, MYDGF, MYH9, MYL12A, MYL12B, MYL6, MYO15A, MYO1A, MYO1C, MYO6, MYO7B, MYOZ1, MZT1, NAA15, NAA20, NAA50, NANS, NAT9, NAXE, NCEH1, NCF2, NCK1, NCLN, NCR3LG1, NCSTN, NDFIP2, NDST1, NDUFA12, NDUFA5, NDUFA6, NDUFA7, NDUFAB1, NDUFB1, NDUFB2, NDUFB3, NDUFB4, NDUFB6, NDUFB9, NDUFS3, NDUFS5, NECAB3, NEDD8, NEIL2, NEK11, NEK8, NELFE, NENF, NFU1, NGDN, NHSL3, NINJ2, NIP7, NIPA1, NIPA2, NKAP, NKIRAS1, NLRC4, NLRP12, NLRX1, NMB, NME1, NME2, NMNAT1, NMT2, NOA1, NOC3L, NOL7, NOP10, NPRL2, NPTN, NQO2, NR1H2, NRBF2, NRGN, NRIP1, NRP2, NSA2, NSDHL, NSUN7, NT5C3A, NT5C3B, NUCB1, NUCLEOLIN, NUDT14, NUDT9, NUFIP1, NUPR1, NUS1, NXPE3, OAS1, OAS2, OASL, OAZ1, OBI1, OCIAD1, OCRL, ODC1, OGFOD1, OGFOD3, OLR1, OPN3, OR6N1, OR6N2, ORC4, ORMDL2, OSBPL10, OSBPL11, OSCAR, OST4, OSTM1, OVCH1, OXR1, OXSM, P2RX1, P2RX5, P2RY1, PADI2, PAFAH1B2, PAFAH2, PAG1, PAIP1, PAIP2, PAIP2B, PAK1IP1, PAK2, PAM16, PANK2, PAPSS1, PAQR5, PARP12, PARP15, PARP4, PBDC1, PBX3, PC, PCARE, PCBD1, PCCA, PCED1B, PCGF5, PCK2, PCMT1, PCNA, PCOLCE2, PCSK9, PCYOX1, PCYT2, PDCD10, PDCD6IP, PDCL, PDCL3, PDE1B, PDE3B, PDE4A, PDE8A, PDE8B, PDGFC, PDIA4, PDLIM1, PDLIM2, PDXK, PEBP1, PECAM1, PECR, PEF1, PELI3, PELO, PEPD, PEX11A, PEX14, PEX19, PEX7, PFDN1, PFDN2, PFDN5, PFDN6, PFN1, PGD, PGM1, PGM5, PGRMC1, PHACTR1, PHAX, PHF5A, PHLDA1, PHLDA3, PHLPP2, PHYH, PI4K2A, PI4K2B, PICK1, PIGK, PIGP, PIGS, PIGU, PIGX, PIK3CG, PIP4K2A, PIP4K2C, PIPOX, PJA1, PKIA, PKN2, PLA2G12A, PLA2G15, PLA2G6, PLAA, PLAAT3, PLAC8, PLBD1, PLCB3, PLEC, PLEKHB1, PLEKHB2, PLIN2, PLOD3, PLPBP, PLPP3, PLXNA2, PNO1, PNP, PNPLA1, PNPLA2, PNPLA3, PNPLA4, PNPLA6, POLD3, POLD4, POLR1E, POLR2K, POLR3H, POLR3K, POMGNT1, POMP, POP4, POR, POT1, PPA2, PPARD, PPARG, PPDPF, PPIA, PPIC, PPID, PPM1G, PPME1, PPP1CA, PPP1CC, PPP1R13B, PPP1R15A, PPP1R7, PPP2CA, PPP2R3A, PPP2R5A, PPP4R3B, PPT1, PRAG1, PRAM1, PRCC, PRCD, PRDX1, PRDX3, PRDX5, PRELID3B, PRKACB, PRKAG1, PRKCE, PRKCH, PRKCSH, PRKCZ, PRMT9, PROCR, PROS1, PRPF8, PRR15L, PRRC1, PRRG1, PRSS21, PRXL2C, PSD3, PSMA3, PSMA4, PSMA7, PSMB2, PSMB3, PSMB6, PSMC1, PSMC2, PSMD10, PSMD11, PSMD14, PSMD3, PSME3, PSME4, PSMG2, PTCD2, PTCRA, PTGER3, PTGFRN, PTGR1, PTMS, PTPDC1, PTPMT1, PTPN11, PTPN12, PTPN22, PTPN6, PTPN9, PTPRM, PTPRO, PTRHD1, PUS3, PYGB, PYROXD1, PYURF, QDPR, QNG1, QPRT, QSOX1, QTMAN, RAB10, RAB11A, RAB11FIP1, RAB11FIP4, RAB13, RAB1A, RAB21, RAB38, RAB4A, RAB6A, RAB7A, RAB7B, RAB8A, RABGGTA, RABGGTB, RAC2, RAD23B, RALBP1, RAP2C, RAPGEF3, RARA, RASA1, RASAL2, RASGEF1B, RASL11A, RASSF5, RASSF8, RBBP4, RBIS, RBM11, RBM18, RBM7, RBP1, RBP4, RBP7, RCAN3, RCC1L, RCE1, RCL1, RCOR1, RDH10, REEP3, REEP5, REPS1, RETN, RETREG1, RETSAT, REXO2, RFK, RGCC, RGL3, RGS12, RGS19, RHBDD2, RHEB, RHNO1, RHOB, RHOBTB2, RHOD, RIC3, RIDA, RIOK1, RIOX1, RLIG1, RMDN1, RMDN3, RMND1, RMP24, RNASEK, RNASEL, RND3, RNF11, RNF13, RNF14, RNF168, RNF2, RNF41, RNFT1, RNH1, RNLS, RNPEP, RNPEPL1, ROCK1, ROGDI, ROMO1, RORA, RPA3, RPF1, RPF2, RPN1, RPP38, RRAGC, RRAGD, RRM2B, RRP12, RRS1, RSL1D1, RSL24D1, RSPH3, RSPO3, RSU1, RTF1, RTN2, RTN3, RTN4, RTN4R, RUNX1, RUVBL1, RWDD1, RWDD2A, RXYLT1, RYR1, S100A10, S100A11, S100A13, S100A4, S100A6, S1PR4, SAMD13, SAMD9, SAMM50, SAP18, SAR1B, SARAF, SART1, SASH3, SAV1, SBDS, SC5D, SCCPDH, SCD, SCP2, SDCBP, SDCCAG8, SDHB, SEC11A, SEC11C, SEC16B, SEC22C, SEC61G, SEH1L, SEL1L, SELENOH, SELENON, SELPLG, SEMA3C, SENP3, SEPTIN10, SEPTIN11, SEPTIN3, SEPTIN4, SERINC2, SERINC3, SERPINA1, SERPINB1, SERPINB6, SERPING1, SESN2, SETD9, SF3A3, SF3B4, SF3B5, SF3B6, SFT2D1, SGF29, SGMS2, SH3BGRL, SH3BGRL3, SH3BP4, SH3BP5, SH3GLB1, SHB, SIDT2, SIGLEC12, SIGLEC5, SIK2, SIPA1L2, SIRPB1, SKI, SKIL, SLA, SLAIN2, SLBP, SLC10A3, SLC11A1, SLC12A2, SLC12A6, SLC15A3, SLC16A10, SLC16A5, SLC16A6, SLC17A5, SLC19A1, SLC19A3, SLC22A5, SLC24A4, SLC25A1, SLC25A11, SLC25A16, SLC25A17, SLC25A19, SLC25A20, SLC25A24, SLC25A25, SLC25A32, SLC25A33, SLC25A40, SLC25A46, SLC25A5, SLC27A3, SLC31A1, SLC35B4, SLC35E3, SLC36A4, SLC38A12, SLC39A10, SLC39A3, SLC44A2, SLC47A1, SLC4A8, SLC6A12, SLC7A7, SLC9A1, SLFN11, SLIRP, SLITRK4, SLU7, SMAD2, SMAD7, SMC6, SMIM10L1, SMIM14, SMIM15, SMIM19, SMIM30, SMS, SMYD5, SNAI3, SNAPC2, SNAPC5, SNRNP25, SNRPB2, SNRPC, SNRPE, SNTB1, SNUPN, SNW1, SNX2, SNX3, SNX7, SOBP, SOCS2, SOCS6, SOD1, SORT1, SOWAHC, SOWAHD, SOX13, SPA17, SPART, SPATA13, SPATA18, SPATS2L, SPG21, SPI1, SPICE1, SPINDOC, SPIRE1, SPIRE2, SPMIP4, SPN, SPNS1, SPOCD1, SPR, SPRY1, SPTY2D1, SRD5A3, SRI, SRP72, SRRD, SRSF1, SRXN1, ST13, ST14, ST3GAL6, ST6GALNAC2, ST6GALNAC4, ST6GALNAC6, ST7, STAC, STAC3, STAM2, STAP1, STAU1, STBD1, STIM1, STIMATE, STK24, STK39, STK40, STMN1, STOML2, STON1, STPG1, STRN, STX11, STX12, STX6, STX8, STXBP2, SUCLG2, SUGP1, SUMF2, SUMO3, SUN2, SUPT3H, SUPT4H1, SUSD1, SVIL, SYNC, SYNGR1, SYS1, SYTL4, TAB3, TACR2, TAF12, TAF13, TAF9B, TAGLN, TAGLN2, TALDO1, TANC2, TARS2, TAX1BP1, TAX1BP3, TBC1D10C, TBC1D2, TBC1D4, TBL1X, TCAIM, TCEAL1, TCEAL3, TCEAL4, TCEAL8, TCEANC, TCF7L2, TCHH, TCP1, TCTN1, TDRD7, TDRD9, TECR, TENT5A, TEX2, TFCP2L1, TFPT, TFRC, TGFB1, TGFBR1, TGM2, TGOLN2, THAP10, THAP5, THBS1, THEM6, THNSL2, THOC7, THUMPD3, TIAM1, TIGAR, TIMM10, TIMM17A, TIMM21, TIMM23, TIMM9, TIMP2, TIPARP, TIPRL, TLCD2, TM6SF1, TMA7, TMBIM1, TMBIM6, TMC8, TMED10, TMED3, TMED5, TMED9, TMEFF1, TMEM102, TMEM106C, TMEM114, TMEM126A, TMEM126B, TMEM127, TMEM128, TMEM147, TMEM14A, TMEM14C, TMEM184B, TMEM216, TMEM220, TMEM222, TMEM230, TMEM236, TMEM238, TMEM243, TMEM248, TMEM254, TMEM258, TMEM33, TMEM35B, TMEM38B, TMEM52B, TMEM53, TMEM63A, TMEM74B, TMEM9B, TMSB4X, TMX4, TNFSF12, TNFSF13, TNIK, TNNI1, TNNI2, TNPO1, TNRC6C, TOB1, TOMM22, TOMM40, TOMM5, TOMM6, TOP1MT, TOR1A, TOR1B, TP53BP1, TP53I11, TP53I3, TP53RK, TPD52L1, TPRG1, TPRG1L, TRAF3IP2, TRAPPC2L, TRAPPC5, TRDMT1, TREM1, TREM2, TRHDE, TRIAP1, TRIB3, TRIM14, TRIM21, TRIM39, TRIO, TRIQK, TRIR, TRMO, TRMT10C, TRMT1L, TRMT6, TRPC6, TRPV2, TSEN15, TSEN2, TSG101, TSLIG3A, TSPAN15, TSPO, TST, TTC1, TTC39B, TTC7A, TTC7B, TTC8, TUBA1B, TUBB, TUBB2A, TUBB4B, TUBB6, TULP4, TWF1, TWF2, TXNDC11, TXNDC17, TXNIP, TXNRD1, TXNRD2, TYROBP, TYW3, TYW5, UAP1, UBAP2, UBASH3B, UBB, UBE2A, UBE2E2, UBE2G1, UBE2J1, UBE2N, UBE2R2, UBL4A, UBXN10, UBXN2A, UBXN2B, UCHL3, UFM1, UGP2, UMPS, UNC13B, UNC13D, UNC5B, UNG, UPP1, UPRT, UQCC2, UQCR10, UQCRB, UQCRFS1, UQCRQ, URM1, USP18, USP25, USP30, USP46, UTP20, UTP23, VAMP7, VAMP8, VAPA, VASP, VAT1, VBP1, VCP, VDAC1, VDAC2, VEGFB, VIM, VKORC1L1, VMO1, VPS11, VPS26B, VPS26C, VPS4B, VRK2, VSIG4, VTA1, VTN, VWA5A, VWA8, WAPL, WBP11, WBP2, WDR12, WDR24, WDR3, WDR47, WDR49, WDR7, WFIKKN2, WIPF2, WLS, WSB2, WWC2, WWTR1, XK, YAE1, YARS2, YBEY, YBX1, YEATS4, YIPF5, YTHDF2, YWHAB, YWHAE, YWHAG, YWHAH, YWHAZ, ZBED11, ZBED3, ZBED8L, ZBTB21, ZBTB33, ZBTB49, ZBTB7C, ZBTB8A, ZBTB9, ZC2HC1A, ZC3H14, ZC4H2, ZCCHC2, ZCRB1, ZDHHC19, ZDHHC2, ZDHHC3, ZDHHC8, ZDHHC9, ZFP30, ZFP92, ZG16B, ZMAT3, ZMPSTE24, ZMYND11, ZNF185, ZNF2, ZNF219, ZNF25, ZNF253, ZNF334, ZNF35, ZNF557, ZNF567, ZNF589, ZNF593, ZNF597, ZNF610, ZNF622, ZNF625, ZNF706, ZNF71, ZNF718, ZNF766, ZNF813, ZNF821, ZNF844, ZNF850, ZNF880, ZRANB3, ZSCAN32, ZSWIM1, ZW10, ZWINT, ZXDC, ZYG11B

Column: 41467_2026_76814_MOESM3_ESM.xlsx-B-PTB_scRNA_myeloid_cells-Unnamed_4
Genes (221): A2M, ABCA1, ABCC5, ADAM28, ADAMTS2, ADAP2, ADGRG6, ANK3, ANKS1A, AP2A2, APOL1, ARHGAP4, ARL4C, ATP8B4, BLVRB, BMP2K, BST2, BTG2, C1QA, C1QB, C1QC, C2, C3AR1, C4BPB, C5AR2, CABP4, CALHM6, CCDC141, CCDC194, CD14, CD163, CD163L1, CD200R1, CD209, CD4, CD5L, CD72, CD93, CEBPD, CHSY1, CIITA, COLGALT1, CPVL, CR1, CREG1, CREM, CRYBB1, CSF1R, CST3, CTSC, CTTNBP2, CXCL12, CYTH4, DAB2, DMD, DYSF, EAF2, EBI3, EDA, ENPP2, EPB41L2, EPS8, ERO1B, ETV5, EXT1, EYA2, F13A1, FAM20A, FCGBP, FCGR2A, FCGR3A, FCGRT, FES, FGD2, FGL2, FNBP1, FOLR2, FOS, FOXRED2, FRMD4B, GAS6, GATM, GCNT1, GFRA2, GIMAP5, GIMAP6, GIMAP7, GIMAP8, GNG2, GPR155, GPR34, HCLS1, HEATR3, HECTD2, HGF, HRH1, HSPA1A, HSPA1B, IFI44L, IFITM2, IFITM3, IGF1, IGFLR1, IGSF21, IKBKB, IL10, IL10RA, IL12RB2, ITGA9, ITGAD, ITPR2, ITSN1, KCTD12, LAIR1, LGMN, LILRB2, LILRB5, LPAR6, LRP1, LRRC25, LRRC4, LYVE1, MAF, MAFB, MAMDC2, MAP3K8, MARCKS, ME1, MEF2C, MERTK, METTL27, MFSD1, MPEG1, MRC1, MS4A4A, MS4A4E, MS4A6A, MS4A7, MSR1, MTSS1, MVB12B, NCF4, NEURL2, NINJ1, NPC2, NRP1, OLFML2B, P2RY6, PCDH12, PDGFB, PDGFC, PDK4, PFKFB3, PLA2G2A, PLEKHG5, PLTP, PLXDC1, RAB3IL1, RAP2B, RCN3, RGL1, RHOBTB1, RHOBTB3, RIMKLB, RNASE1, RNASE6, RNF135, RNF141, RUBCNL, SAT1, SCAMP5, SCN1B, SCN9A, SDC3, SECTM1, SELENOP, SESN1, SFMBT2, SGMS1, SHE, SHMT1, SIGLEC1, SIGLEC11, SLC12A7, SLC15A2, SLC16A7, SLC40A1, SLC9A9, SLCO2B1, SNX6, ST8SIA4, STAB1, STARD13, STON2, TBC1D14, TGFBI, TIMD4, TLR2, TMEM106A, TMEM176B, TMEM37, TMT1B, TNFAIP2, TNFRSF1A, TNFRSF25, TNFSF8, TPCN1, TPP1, TRPS1, TSPAN33, TSPAN4, TTN, TTYH3, VCAM1, VSIG4, WDFY2, WLS, WSB1, WWP1, ZFHX3, ZKSCAN4

Column: 41467_2026_76814_MOESM3_ESM.xlsx-B-PTB_scRNA_myeloid_cells-Unnamed_5
Genes (514): ABCD4, ABHD12, ABI1, ACBD5, ACHE, ACOD1, ACP2, ADAM19, ADAM28, ADAM8, ADAM9, ADAMDEC1, ADAMTS14, ADAMTS2, AFAP1, AGTRAP, AIM2, AKR1A1, AKT1S1, ALG5, AMPD3, ANKRD22, ANTXR1, AOAH, APOE, APOL1, APOL2, APOL3, ARHGEF10L, ARL4C, ARMC12, ATF5, ATOX1, ATP13A2, ATP2A2, B4GALT1, B4GALT5, BACC1, BAK1, BCL3, BMP2K, BPGM, BST2, BTN2A1, BTN2A2, BTN3A3, C1QA, C1QC, C1S, C1orf54, C2, C3AR1, CALHM6, CALR, CAMK2D, CASP4, CBLN3, CBX6, CCDC88C, CCL13, CCL17, CCL18, CCL19, CCL2, CCL4, CCL4L2, CCL5, CCL8, CCND1, CD14, CD163, CD274, CD38, CD4, CD40, CD44, CD47, CD53, CD72, CD80, CD81, CD84, CD96, CFB, CGAS, CHFR, CHST11, CLCN7, CLEC10A, CLEC4D, CLEC4E, CLMN, CLSTN3, CMKLR1, CNOT9, COXFA4L3, CPNE2, CPSF4L, CR1, CREBL2, CREG1, CRELD1, CSF2RA, CSF2RB, CSNK2B, CTSB, CTSC, CTSH, CTSL, CTSZ, CXCL1, CXCL10, CXCL11, CXCL12, CXCL2, CXCL9, CYB561A3, CYBB, CYBC1, DCUN1D3, DDRGK1, DENND10, DENND3, DLL1, DMXL2, DNASE2, DNMT1, DOCK4, DRAM1, DSE, DTX2, DUSP10, EBI3, EHD1, EMID1, ENPP2, ENTPD4, ERO1B, ETS1, ETV7, EVA1B, EXT1, FADS1, FADS2, FAM20A, FAS, FASN, FBXW5, FKBP15, FMN1, FMNL2, FMNL3, FNDC3B, FOXP3, FPR3, FUCA1, FUT4, FYB1, GADD45G, GAK, GAL3ST4, GART, GBP1, GBP4, GBP5, GCH1, GGT5, GIMAP1, GIMAP5, GIMAP6, GLA, GLUL, GNG10, GNPTAB, GOSR2, GPR132, GPR137, GPR141, GPR84, GRAMD1A, GRIN3A, GRINA, GSAP, GSDMD, HAAO, HAMP, HAPLN3, HIF1A, HMGA1, HNRNPC, HRH2, HS3ST3B1, HSD11B1, HSPA13, HSPA5, HYOU1, ICAM1, IDO1, IER3, IFFO2, IFIH1, IFNGR2, IKBKE, IL10RA, IL10RB, IL13RA1, IL15RA, IL18, IL18BP, IL1R1, IL21R, IL2RA, IL2RG, IL31RA, IL32, IL4I1, IL4R, IL6R, IL7R, INSIG1, IRF1, IRF8, ITGA7, ITPR2, ITPRIPL2, JAK3, KCNJ10, KCNJ2, KCNMA1, KCTD5, KDM7A, KEL, KHSRP, KIFC3, KLHDC8B, KLRB1, LAIR1, LAMP1, LAP3, LHFPL2, LILRB1, LILRB4, LIMK2, LITAF, LPAR1, LRP10, LRRC61, LTBP2, LY75, MADD, MAFB, MANF, MAP1LC3A, MCOLN2, MCRIP2, MCTP1, MERTK, MGAT4A, MKNK1, MLLT6, MMP1, MMP14, MMP25, MMP9, MPEG1, MREG, MT1X, MTFP1, MTHFD2, MTHFR, MYL6B, MYPOP, N4BP1, NAAA, NADK, NAGK, NAV1, NBN, NECTIN2, NEU3, NEURL2, NFE2L1, NFE2L3, NFKB1, NFKB2, NFKBIA, NFKBIE, NHLRC3, NINJ1, NKG7, NOS1AP, NOTCH2, NPC1, NPFFR1, NPL, NR1H3, NT5DC4, NUB1, OAF, OAZ2, OLFML2B, OPTN, OSM, P2RY13, P2RY14, P2RY6, P4HB, PASK, PCDHGB6, PCNX1, PDCD1LG2, PDE4B, PDGFB, PDSS1, PEA15, PFKFB3, PIM3, PITPNA, PLA2G2D, PLA2G7, PLAAT4, PLAU, PLEK, PLEKHG3, PLEKHO1, PLOD1, PLSCR1, PLTP, PLXNA1, PLXNC1, PLXND1, PNKD, POMT1, PPA1, PPM1F, PPP1R18, PPTC7, PRCP, PRDM1, PRDX1, PSAP, PSME2, PSTPIP2, PTAFR, PTGDS, PTGER2, PTGIR, PTPN1, PTPN2, PTPRF, PTRH2, PXN, RAB39A, RALGDS, RAPGEF2, RASA3, RASGRP1, RASSF2, RASSF4, RELB, REPIN1, RFTN1, RGL1, RGS1, RHEBL1, RHOH, RINT1, RNF115, RNF144B, RNF19B, ROR2, RRBP1, RRP1B, RTN1, S1PR2, SAMD3, SBNO2, SCARF1, SDC3, SDC4, SDF4, SEC22B, SECTM1, SELENOS, SEMA4A, SEMA4D, SEMA6B, SERPINF1, SERPING1, SF3A1, SGPL1, SGTB, SH3PXD2B, SIAH2, SIGLEC10, SIGLEC14, SIGLEC7, SIRAL2, SIRPA, SIRPB2, SLAMF1, SLAMF7, SLAMF8, SLC12A7, SLC1A3, SLC20A1, SLC22A23, SLC25A28, SLC2A5, SLC2A6, SLC38A7, SLC39A1, SLC39A8, SLC3A2, SLC45A4, SLC48A1, SLC5A3, SLC9A9, SMAP2, SMCO4, SMPDL3A, SNN, SNX10, SOCS1, SOD2, SPARC, SPATC1, SPATS2, SPHK1, SPIB, SPRED1, SQSTM1, SREBF1, SREBF2, ST3GAL5, ST8SIA4, STAB1, STAT1, STEAP3, STEAP4, STKLD1, STOM, SUCNR1, SURF4, SUSD6, SYNGR2, SYVN1, TAP1, TAP2, TAPBP, TBC1D14, TBC1D16, TBX19, TC2N, TCF4, TCN2, TFB2M, TFEB, TFEC, THEMIS, TIFA, TIFAB, TLR2, TLR4, TMEM109, TMEM119, TMEM176A, TMEM176B, TMEM218, TMEM50B, TNFAIP3, TNFAIP6, TNFRSF10A, TNFRSF4, TNFRSF9, TNFSF13B, TNIP1, TNIP2, TNS3, TOR3A, TPCN1, TPRA1, TRADD, TRAF1, TRAF2, TRAF3, TRAFD1, TRPM2, TSPAN33, TSPAN4, TTYH3, UAP1L1, UBD, UBE2D1, UBE2Z, UBE3A, UCK2, UGCG, VAMP5, VCAM1, VMP1, VOPP1, XBP1, XPNPEP1, ZBTB1, ZC3H12A, ZC3H12D, ZDHHC14, ZDHHC18, ZMIZ2, ZNF22, ZNF267, ZNF784, ZNRF2

Column: 41467_2026_76814_MOESM3_ESM.xlsx-B-PTB_scRNA_myeloid_cells-Unnamed_6
Genes (545): A2M, ABCA10, ABCA6, ABCA8, ABCC9, ABI3BP, ABLIM1, ACSS3, ACTA2, ADAM12, ADAMTS1, ADAMTS12, ADAMTS4, ADAMTS5, ADAMTS9, ADAMTSL1, ADCY5, ADGRA2, ADH1B, ADRA2A, AEBP1, AFAP1, AKAP12, ALDH1A3, ALKAL2, AMOTL2, ANGPTL2, ANK2, ANTXR1, ANXA6, APBB2, APCDD1, APLNR, APOD, APOLD1, AQP1, ARHGAP23, ARHGAP28, ARHGEF17, ARHGEF25, ATP8B2, AXIN2, BCL3, BEX3, BGN, BHLHE22, BICC1, BMP5, BNC2, BOC, C11orf96, C12orf57, C12orf75, C1QTNF1, C1QTNF6, C1QTNF7, C1R, C1S, C1orf115, C3, C7, CACNA2D1, CALD1, CAMK2N1, CAVIN1, CCDC102B, CCDC3, CCDC8, CCDC80, CCL19, CCL2, CCL21, CCN1, CCN2, CCN4, CCR4, CD2, CD248, CD27, CD28, CD79A, CD93, CDH11, CDH13, CDH5, CDKN1C, CEMIP, CERCAM, CFB, CFH, CFI, CGNL1, CGREF1, CHPF, CHRD, CHRDL1, CILP, CLDN11, CLDN5, CLEC11A, CLEC14A, CLIP3, CLMP, CLSTN3, CLU, CNN3, COL11A1, COL12A1, COL14A1, COL15A1, COL16A1, COL18A1, COL1A1, COL1A2, COL27A1, COL3A1, COL4A1, COL4A2, COL5A1, COL5A2, COL5A3, COL6A1, COL6A2, COL6A3, COL6A5, COL6A6, COL8A1, COPZ2, COX7A1, CPXM1, CPXM2, CREB3L1, CRIP2, CRISPLD2, CRYAB, CTHRC1, CXCL12, CXCL13, CXCL14, CYBRD1, CYP1B1, CYP7B1, CYYR1, DCHS1, DCLK1, DCN, DDR2, DEPP1, DERL3, DKK3, DLC1, DLG2, DOC2B, DOCK9, DPT, DPYSL3, EBF1, ECM2, EDNRA, EFEMP1, EFEMP2, EFS, EGFL6, EGFL7, EGR1, EHD2, ELN, EMID1, EMILIN1, EML1, ENAH, ENHO, ESAM, ETS1, ETV1, EVC, F13A1, FAAH2, FAM110C, FAM124B, FAM171B, FAP, FAT4, FBLIM1, FBLN1, FBLN2, FBLN5, FBN1, FERMT2, FGF2, FGF7, FGFR1, FHL2, FIBIN, FKBP10, FKBP7, FLRT2, FMO2, FMOD, FN1, FOLR2, FRMD6, FSTL1, FXYD1, FYN, GABRE, GAS1, GATA6, GFPT2, GGT5, GIMAP7, GJA1, GJA5, GLI3, GLT8D2, GNAI1, GPC1, GPC3, GPC6, GPR176, GPR27, GPSM1, GPX8, GREM1, GXYLT2, GZMA, HAS2, HECW2, HEG1, HEPH, HMCN1, HRNR, HSPA12B, HSPB6, HSPB8, HSPG2, HTRA1, HTRA3, ID4, IFITM2, IFITM3, IGF1, IGFBP2, IGFBP3, IGFBP4, IGFBP5, IGFBP7, IGSF9B, IKZF3, IL1R1, IL32, IL33, INMT, IRS1, ISLR, ITGA1, ITGA11, ITGA2, ITGA8, ITGBL1, ITIH5, ITM2A, ITM2C, JAM2, JAM3, JCAD, JCHAIN, KANK1, KANK2, KDELR3, KIAA1755, KIF26B, KIRREL1, KITLG, KLRB1, LAMA2, LAMA4, LAMB1, LAMC1, LBH, LGI2, LHFPL6, LMCD1, LOX, LOXL1, LPAR6, LRFN3, LRIG1, LRIG3, LRRC15, LSAMP, LTBP1, LTBP2, LTBP4, LUM, LURAP1L, MAGEH1, MAL, MAOB, MAP1B, MAPK12, MAST4, MBOAT2, MDFI, MDK, MEDAG, MEIS1, MEST, MFAP2, MFAP4, MGP, MMP1, MMP2, MMP23B, MOXD1, MPDZ, MRGPRF, MS4A6A, MT2A, MXRA5, MXRA7, MXRA8, MYH10, MYL9, MYLK, MYO16, MYO1B, N4BP3, NAALAD2, NAV3, NBL1, NCAM2, NCKAP1, NEURL1B, NFATC4, NFIB, NFIX, NID1, NID2, NKD2, NLGN2, NNMT, NOSTRIN, NOTCH3, NPAS2, NPDC1, NR2F1, NR2F2, NRK, NUAK1, OBSCN, OBSL1, OGN, OLFML1, OLFML2B, OLFML3, OMD, OSMR, P3H4, PALM, PAMR1, PARD3, PARD6G, PARVA, PBX1, PCDHB3, PCDHGC3, PCOLCE, PDGFD, PDGFRA, PDGFRB, PDLIM3, PDPN, PDZRN3, PEAR1, PFN2, PGF, PHLDB1, PHLDB2, PHYHIP, PIEZO2, PKDCC, PKIG, PLA2G2A, PLAT, PLCB4, PLCH2, PLEKHA5, PLEKHH2, PLOD2, PLS3, PLSCR4, PLTP, PLVAP, PODN, PODXL, POSTN, POU2AF1, PPFIBP1, PRAF2, PREX2, PRICKLE2, PRKG1, PRRX1, PRSS12, PRSS23, PTGDS, PTGFR, PTGIS, PTK7, PTPN14, PTPRG, PTPRK, PTPRN, PTPRS, PYCR1, RAB23, RAB3IL1, RARRES2, RASL12, RBMS3, RBP5, RBPMS, RERG, RFTN2, RGN, RHOC, RHOJ, RNASE1, RNF144A, RNF152, RSPO3, RUNX1T1, RYR2, S100A16, S1PR1, SCARA3, SCARA5, SCARF2, SCN7A, SCNN1D, SDK1, SDK2, SELENOM, SELENOP, SEMA4C, SEPTIN5, SERPINF1, SERPINH1, SETBP1, SFRP2, SFRP4, SGCE, SH2D2A, SH3D19, SH3PXD2A, SIX5, SLC16A2, SLC38A5, SLC39A14, SLC40A1, SLCO2A1, SLIT2, SLIT3, SMAD3, SMIM41, SMTN, SNAI2, SNED1, SOD3, SPARC, SPARCL1, SPOCK2, SPON1, SPON2, SPTBN1, SRPX, SRPX2, SSBP2, SSC5D, ST3GAL4, STAR, STEAP1, STEAP2, STMN3, SULF1, SVEP1, SYNE2, SYNPO, TBX2, TCF21, TCF7, TDO2, TDRP, TEAD1, TEAD2, TENM3, TGFB1I1, TGFB3, TGFBR3L, THBS2, THSD4, THY1, TIMP1, TIMP3, TINAGL1, TJP1, TM4SF1, TMEM119, TMEM200B, TMEM204, TMEM45A, TMEM47, TMEM98, TMSB15B, TNC, TNS2, TNXB, TPM1, TPM2, TPST1, TRPC1, TSHZ2, TSPAN18, TSPAN2, TSPAN9, TTC22, TUSC3, UNC5C, USP53, VCAM1, VCAN, VEGFC, VGLL3, VLDLR, VSTM4, VWA1, VWF, WNT2, WT1, YAP1, ZCCHC24, ZEB1, ZNF507, ZNF521

Column: 41467_2026_76814_MOESM3_ESM.xlsx-B-PTB_scRNA_myeloid_cells-Unnamed_7
Genes (328): AAAS, ABCB4, ABCC4, ABI3, ACAP1, ACTB, ACY3, ADAM19, ADAM28, ADAM8, ADAMTS10, ADCY7, ADGRE3, ADGRG5, AFF3, AHDC1, AHR, AKNA, AMOT, ANKRD44, ANKRD55, APAF1, APOBR, AREG, ARF6, ARHGAP45, ARHGAP5, ARHGDIB, ATP2A3, ATP8B4, AXL, BACC1, BCL11A, BCL7A, BRI3BP, C21orf91, CARD11, CBFA2T3, CCDC136, CCDC152, CCND2, CCNG2, CCR2, CCR6, CCSER1, CD1A, CD1B, CD1C, CD1D, CD1E, CD200R1, CD207, CD300LB, CD48, CD5, CD74, CD93, CDC42SE2, CDH1, CDH17, CDH20, CDX1, CEACAM3, CEACAM4, CFAP73, CFL1, CFP, CHRNA6, CHST2, CIITA, CKLF, CLEC10A, CLEC17A, CLEC4A, CLEC4F, CLNK, CMTM4, CNN2, CORO1A, COTL1, CSF2RA, CSK, CSNK1G2, CST3, CST7, CTNND1, CTSH, CX3CR1, CYFIP2, CYLD, CYP2S1, DAPK2, DAPP1, DBNL, DCK, DEF6, DENND1B, DENND5B, DOCK10, DSE, DUSP4, EBF4, EFHD2, EHBP1L1, EHF, EIF3L, ELAVL4, ENHO, ENTPD1, EPHB3, FAM117A, FCER1A, FCGBP, FCHO1, FGL2, FHL3, FLT3, FSCN1, FSD1, FXYD5, GABBR1, GAPT, GEM, GHRL, GIPR, GLIPR1, GNAO1, GOLGA8B, GPAT3, GPR183, GPR33, GPR35, GPRIN3, GRK3, GSN, HDAC9, HIP1, HNRNPA2B1, HSH2D, HSPA1A, HSPA1B, HTR6, ICAM3, IDO1, IDO2, IER5, IGFLR1, IKZF1, IL13RA1, IL16, IL22RA2, IL2RG, ILDR2, IMPA2, IRF4, ITGA4, ITGAX, ITGB7, ITM2C, JAML, KCNG3, KCNH3, KCNK13, KCNK6, KCNMB1, KDM2B, KIT, KLF12, KLHL22, LAMP3, LCP1, LGALS2, LILRA1, LIMD2, LINGO4, LIPE, LMNB1, LPAR3, LRRK1, LSP1, LST1, LTB, MAP2K1, MAP4K1, MARCKSL1, MBOAT7, MCM5, MCOLN2, MED12L, MEF2C, MELTF, MFAP3L, MFSD6L, MICAL1, MOCOS, MPHOSPH9, MPP3, MPZL3, MRTFA, MS4A4E, MSI2, MT-ATP6, MT-ND4, MT-ND6, MYADM, MYCL, MYEF2, NCMAP, NDRG2, NFATC2, NIBAN1, NIPSNAP3B, NOL4L, NPFFR1, NPHS2, NUP210, OFD1, OGFRL1, OLFM4, P2RY10, P2RY13, P2RY14, PAK1, PALD1, PARM1, PAWR, PBX2, PCNX2, PDGFRB, PEA15, PFN1, PID1, PKIB, PLCB2, PLD4, PLEKHO1, PNISR, PON2, PPA1, PPM1J, PPP1R14A, PPP1R16B, PRDM16, PRKCB, PRMT2IP, PSTPIP1, PTPN7, RAB11FIP4, RAB33A, RABEP2, RASAL1, RASAL3, RASSF2, RELT, REPIN1, RGS18, RHOC, RHOF, RIPOR2, RORC, RTN1, RUNX2, RUNX3, S100B, SAMHD1, SCRN1, SEMA4C, SEMA7A, SEPTIN1, SEPTIN6, SERPINB9, SH3BP4, SIGLEC6, SINHCAF, SIPA1, SIPA1L3, SIRAL2, SLC12A9, SLC30A4, SLC38A1, SLC38A2, SLC4A3, SLC6A7, SLC7A6, SLC8A1, SMAGP, SMPDL3B, SNX20, SPI1, SPIB, SPINT2, SPNS3, ST14, ST6GALNAC5, STK17B, STK38L, SULF2, SUSD3, SYNGR2, SYT2, SYTL1, TESPA1, TLR10, TMEM131, TMEM156, TMEM8B, TMSB10, TNFRSF11A, TNFRSF13C, TRABD, TRABD2A, TREML2, TRPC6, TVP23A, UBA52, UCK2, UCP2, UPK3A, UST, VASH1, VASP, WAS, WDFY4, ZBTB18, ZBTB46, ZNF296, ZNF366, ZNF490
